Source: Rummagene, which extracts columns of genes from supplementary tables. Genes are given as human symbols even where the study used another organism, and not in the table's order.

Genes (5): AKT1, CDK5, DYRK1A, MAPK8, PRRT2
Column: IJAD2013-809386.pdf-3-Unnamed_0

Paper: PMC3810200
